Paper: PMC6133715 (part 7 of 7)
Gene lists read by software from the paper's tables and supplementary files (Rummagene). Names were converted to human gene symbols, whatever the organism studied; row order is not kept.

Column: NIHMS979718-supplement-Sup_Table_4.xlsx-Wnt-CTTNB1
Caption: a large effect size between disease states (Fig. 4b,c; Extended Data Fig. 8a; Methods; **Supplementary Table 4**)
Genes (71): AXIN2, BIRC5, BMP4, CCN1, CCND1, CCND2, CCND3, CD44, CLDN1, DKK1, DKK2, DKK3, DKK4, DKKL1, DLL1, EDN1, EPHB1, EPHB2, EPHB4, EPHB6, FGF18, FGF20, FGF9, FN1, FOSL1, FOXN1, FST, FZD7, GAST, GREM1, HNF1A, ID2, ISL1, JAG1, JAG2, JUN, L1CAM, LBH, LEF1, LGR4, LGR5, LRP5, LRP6, MET, MMP2, MMP26, MMP7, MSL1, MYC, MYCBP, MYCN, NANOG, NOS2, NRCAM, PLAUR, PPARD, PTTG1, RNF43, RUNX2, SALL4, SNAI1, SOX17, SOX2, SOX9, TCF4, TERT, TIAM1, TNFRSF11B, VEGFA, WNT3A, ZNRF3

Column: NIHMS979718-supplement-Sup_Table_4.xlsx-Notch-ADAM10
Caption: a large effect size between disease states (Fig. 4b,c; Extended Data Fig. 8a; Methods; **Supplementary Table 4**)
Genes (99): ADAM17, AGO1, AGO2, AGO3, AGO4, APH1A, APH1B, ARRB1, ARRB2, ATP2A1, ATP2A2, ATP2A3, B4GALT1, CCNC, CCND1, CDK8, CNTN1, CREBBP, CUL1, DLK1, DLL1, DLL4, DNER, DTX1, DTX2, DTX4, E2F1, E2F3, EP300, FBXW7, FURIN, HDAC1, HDAC10, HDAC11, HDAC2, HDAC3, HDAC4, HDAC5, HDAC6, HDAC7, HDAC8, HDAC9, HES1, HES5, HEY1, HEY2, HEYL, HIF1A, JAG1, JAG2, JUN, KAT2A, KAT2B, LFNG, MAML1, MAML2, MAML3, MAMLD1, MFNG, MIB1, MIB2, MOV10, MYC, NCOR1, NCOR2, NCSTN, NEURL1, NOTCH2, NOTCH3, NOTCH4, NUMB, POFUT1, POGLUT1, PSEN1, PSEN2, PSENEN, RAB6A, RBPJ, RBX1, RFNG, RPS27A, SEL1L, SKP1, SNW1, ST3GAL3, ST3GAL6, TBL1X, TBL1XR1, TFDP1, TLE1, TLE2, TLE3, TLE4, TMED2, TNRC6A, TNRC6B, TNRC6C, TP53, UBA52
